Source: Rummagene, which extracts columns of genes from supplementary tables. Genes are given as human symbols even where the study used another organism, and not in the table's order.

Genes (25): TP53, MTOR, PIK3CA, MAP2K1, SMAD4, CDKN2A, FBXW7, APC, NRAS, FGFR4, ERBB3, AKT1, BRCA2, PTPN11, STK11, KRAS, MSH6, CCND1, FGFR1, CTNNB1, CDH1, ERBB2, FANCA, EGFR, BRAF
Column: crt-2020-559.nxml--Gene
Caption: We classified pathogenic variants by critical signaling pathways (**Table 2**)  Pathogenic variants in critical signaling pathway genesRASNRASHRASNF1PI3K/mTORMTORAKT1PTENTSC2RAF/MAPKMAP2K1Cell cyclingCDKN2ACDK4CCNE1Receptor tyrosine kinase/growth factorsFGFR1EGFR amplificationRETMET amplificationKITp53MDM2

Genes (25): NOTCH1, SMO, TERT, PTEN, POLE, AURKA, MSH2, TSHR, MLH1, RB1, RET, FLT3, MAP3K1, MET, PTCH1, CDK4, JAK3, JAK2, STAT1, MDM2, SF3B1, KMT2D, ATM, HRAS, IDH1
Column: crt-2020-559.nxml--Gene_1

Genes (21): CHEK2, BRCA1, GNAS, NF1, TSC2, CCNE1, KIT, NOTCH3, TP63, AR, ASXL1, SPOP, RICTOR, RAD51C, CSF1R, RUNX1, ARID1A, MYC, MAP2K4, SETBP1, DNMT3A
Column: crt-2020-559.nxml--Gene_2

Genes (17): NF1, FGFR1, MAP2K1, CDKN2A, PTEN, MDM2, RET, EGFR, KIT, NRAS, HRAS, CDK4, CCNE1, MET, AKT1, MTOR, TSC2
Column: crt-2020-559.nxml--Pathway

Paper: PMC7812021
